Gene lists read by software from the paper's tables and supplementary files (Rummagene). Names were converted to human gene symbols, whatever the organism studied; row order is not kept.

Genes (254): AAR2, ABCA8, ABCD4, ACOX3, ACP2, ACSF3, ACTN1, ACTN4, ADA, AIF1, ALB, AMPD3, AP3D1, ASXL2, ATOH8, BLM, BLNK, BOD1, C6, CALU, CAMSAP3, CARD14, CASP14, CAT, CCDC141, CCDC22, CCNB3, CDC42BPG, CDH2, CDK13, CECR2, CENPE, CES4A, CFAP263, CFAP99, CHAMP1, CHD1, CNTN1, COL18A1, COL1A1, COL3A1, COQ10A, COX5B, CRACD, CSRNP3, CTNNA3, CUL9, CYP3A43, CYP4F8, DCD, DDX1, DDX55, DENND4A, DGKG, DGKH, DHX9, DIS3L, DNAH2, DOCK2, DPYSL5, DSC1, DSG1, EDF1, EEF2, ELMO3, ENO1, EPPK1, EXOSC10, FBF1, FER1L6, FIGN, FKBP3, FLNA, FMNL2, FOXRED2, FRMPD1, GEM, GFRA1, GGNBP2, GOLGA1, GPR87, GRM7, GSTP1, H3C15, HEATR4, HECTD1, HRNR, HSP90AB1, HSPD1, HSPG2, IFNAR2, IFT172, IFT57, IL20, ILF3, IQGAP1, IRAK1, ITGA6, JUP, KHSRP, KIT, KLK11, KLKB1, KNTC1, KRT1, KRT10, KRT14, KRT16, KRT2, KRT5, KRT6B, KRT78, KRT9, LAMB1, LAMP2, LAMP5, LRRC59, LRRCC1, LRRTM2, LSMEM2, LYSMD1, MED4, MELK, MIGA2, MNMIP1, MNX1, MRPL46, MS4A10, MSTO1, MVP, MYH10, MYH9, MYO15A, MYO18A, MYO19, MYO1B, MYO1C, MYO6, MYO7A, NALCN, NAP1L2, NAV1, NCAM1, NCAPD3, NEDD9, NETO2, NEXN, NFKB1, NPEPPS, NPM1, NRAP, NSUN2, NT5C2, NUDT13, P4HB, PACSIN3, PAK1, PDE2A, PDE4C, PDIA5, PDZD7, PGM5, PHF2, PINK1, PINX1, PLCB4, PLCH1, PLCL1, PLET1, PNN, POLR3D, PPIP5K2, PPM1F, PPP2R3A, PPP6R2, PRDM10, PRDM9, PREX1, PRKD3, PRUNE1, PRX, PTPN23, PTPN4, RALGPS1, RBM15, RCOR1, RDM1, REDIC1, RESF1, RIOK1, RIOK3, RNPC3, RPRD1A, RPS3A, RTL4, RUNX3, RWDD3, S100A8, SCN5A, SCN8A, SENP6, SETX, SF3A1, SGO1, SHROOM3, SLC12A6, SLC25A2, SLC26A2, SLC66A2, SLFN12L, SNRPD3, SNX1, SPATA31G1, SPEG, SPEN, SPTAN1, STX5, SUPT16H, SUV39H2, SYNCRIP, TAF15, TAF3, TANC1, TATDN1, TENT5D, TMEM11, TMEM131L, TNRC18, TOP1MT, TP53I3, TSBP1, TSLIG3A, TSR1, TTN, TTPA, U2SURP, UGT1A6, USP44, WAC, WARS1, WASF2, WASHC4, XRN2, ZNF22, ZNF274, ZNF438, ZNF484, ZNF491, ZNF543, ZNF648, ZNF658, ZNF804B, ZNF879, ZRANB2
Column: ADVS-12-2404107-s001.xlsx-proteinGroups-Gene_names

Paper: PMC11727373
